Paper: PMC12691349
Gene lists read by software from the paper's tables and supplementary files (Rummagene). Names were converted to human gene symbols, whatever the organism studied; row order is not kept.

Column: cells-14-01859.nxml-Table_2-Subfamily
Genes (13): BPIFC, BPIFB6, BPIFB3, BPIFB1, CETP, BPI, BPIFA3, BPIFB2, BPIFA1, LBP, BPIFA2, PLTP, BPIFB4
